Source: Rummagene, which extracts columns of genes from supplementary tables. Genes are given as human symbols even where the study used another organism, and not in the table's order.

Genes (13): ZDHHC15, ZDHHC17, ZDHHC18, ZDHHC19, ZDHHC2, ZDHHC20, ZDHHC21, ZDHHC3, ZDHHC5, ZDHHC6, ZDHHC7, ZDHHC8, ZDHHC9
Column: biomolecules-15-00067.nxml-Table_1-Unnamed_0

Paper: PMC11764023
